Gene lists read by software from the paper's tables and supplementary files (Rummagene). Names were converted to human gene symbols, whatever the organism studied; row order is not kept.

Genes (5): PTEN BRPF1 TYR CACNA1F REEP6
Column: v1.xml-Table_2-Gene

Paper: PMC13678159
